Paper: PMC11303794
Source: Rummagene, which extracts columns of genes from supplementary tables. Genes are given as human symbols even where the study used another organism, and not in the table's order.

Column: 41467_2024_51026_MOESM4_ESM.xlsx-Data_6-gene
Genes (7): ARMH4 ATL1 CHURC1 GSKIP INF2 MDGA2 RPS6KA5
